Paper: PMC8521161
Gene lists read by software from the paper's tables and supplementary files (Rummagene). Names were converted to human gene symbols, whatever the organism studied; row order is not kept.

Column: fped-09-626734.nxml--Unnamed_1
Caption: more consistent trajectory across the trials than the right side (Figure 1 and Supplementary **Table 2**)  Descriptive information about individual subject and group averaged brain 800 responses associated with the semi-voluntary elbow flexion task performance: latencies (Lat) (ms); peak amplitudes (Amp) (fT), of MF, MEFI, and MEFII responses measured at the representative channel (MEG chan.); names of the brain regions associated with underlying source activities. Groups: AMC, AMC patients; HCC, healthy control children; HCA, healthy control adultsP1P2P3P4Avg AMCC1C2C3C4C5Avg HCCC6C7C8C9C10Avg HCA
Genes (9): C5, C3, C6, C12orf57, SLC10A4, C9, C2, C4A, C7
